Paper: PMC10806268 (part 66 of 167)
Source: Rummagene, which extracts columns of genes from supplementary tables. Genes are given as human symbols even where the study used another organism, and not in the table's order.

Column: mmc5.xlsx-h_all_v2022_1_Hs_symbols-Unnamed_180
Genes (1076): A2M, ABAT, ABCB11, ABCC6, ABCD2, ABL1, ABLIM1, ABT1, ACACB, ACADM, ACAP2, ACAT1, ACE, ACIN1, ACOX2, ACSM2B, ACTA1, ACTN2, ACVR1C, ADAM19, ADGRE1, ADGRL3, ADHFE1, ADIPOQ, ADIPOR2, ADRA1A, ADRA1B, ADRA2A, ADRA2C, ADRB2, ADTRP, AFMID, AGER, AGMO, AGO1, AGT, AHCYL1, AIRE, AK1, AKR1B15, AKR1C2, ALDH1A1, ALG10, ALK, ALKAL2, ALOX12, AMBRA1, AMY1A, ANK3, ANKRA2, ANKRD2, ANKRD42, ANKRD53, ANKRD54, ANO1, ANO6, ANXA2, APC, APLN, APOA1, APOE, APOM, APP, AQP11, AREG, ARFGAP3, ARHGAP33, ARHGEF15, ARID1B, ARL2, ARMCX3, ARRB2, ASAP1, ASIC2, ASIC3, ATAD5, ATF3, ATG2B, ATM, ATN1, ATP10B, ATP13A2, ATP1A3, ATP2A1, ATP5F1A, ATP5PO, ATP6V0A1, ATP6V0D1, ATP8A2, ATP8B3, AVPR2, AXIN2, B4GALT5, BABAM2, BAD, BAG6, BBS1, BCAN, BCL10, BCL2, BCL6, BDKRB2, BIRC2, BLK, BMF, BMI1, BMP2, BMP4, BMP5, BMP8B, BORCS5, BRAT1, BRD1, BTBD3, C1QC, C2CD5, C4B, CAB39, CACNA1A, CACNA1F, CACNA1H, CACNA2D1, CACNG1, CACNG5, CALCA, CALHM5, CALR, CAMK1, CAMK4, CAMKV, CAPG, CAPN5, CARD9, CASD1, CASP1, CASP4, CAT, CAV1, CBS, CBX8, CCDC187, CCDC39, CCDC78, CCL11, CCL2, CCL22, CCL25, CCL3L3, CCL7, CCR1, CCT3, CCT5, CD101, CD14, CD200, CD274, CD276, CD28, CD3D, CD86, CDC42BPA, CDC5L, CDCA8, CDH1, CDH23, CDK1, CDK5, CDK9, CDY1, CEBPD, CEP63, CHMP4B, CHMP4C, CHRM5, CHRNA10, CIT, CLASP2, CLCN3, CLDN4, CLDN5, CLEC12B, CLOCK, CLPP, CLRN1, CLTRN, CNGA2, CNOT10, CNOT2, CNOT7, CNP, CNR1, COG8, COL11A1, COL4A3, COL5A3, COL6A2, COL6A6, COLQ, COMP, CORO1C, CORO7, COX7C, CPA2, CPA5, CPEB2, CPLX4, CPT1C, CRACR2A, CRB2, CREB1, CRIP1, CRK, CRY1, CRY2, CRYBG2, CSNK1G1, CTDP1, CTNNA1, CTSH, CTSK, CTSS, CX3CR1, CXCL5, CXCL8, CYBA, CYLD, CYP2W1, CYP3A5, CYP4B1, CYTH3, DAB1, DAZ1, DAZ2, DCPH1, DCTN1, DCTN4, DCUN1D3, DDAH1, DDIT3, DDX25, DDX3X, DDX5, DEFB104A, DENND1C, DENND4C, DGKD, DGKQ, DHX9, DIP2A, DIS3L2, DMAP1, DMTN, DNAJC5, DND1, DNM2, DNMT3A, DOC2B, DOCK1, DPAGT1, DPF3, DRGX, DRP2, DSP, DTNBP1, DVL1, DVL2, DYNC1H1, DYNLT3, DYNLT4, ECHDC3, ECM1, EDN1, EDN2, EDN3, EDNRB, EEF1A2, EGF, EGFR, EGR1, ELANE, ELMO1, ELN, ELOVL4, EME2, EMILIN2, EML4, EMX2, EN1, ENDOG, ENPP2, EPB41L1, EPHA2, EPHA4, EPHB4, EPOR, EPRS1, ERBB3, ERBB4, EREG, ESPL1, ESRRA, ESRRB, EXO1, EXOC1, EXOSC1, EXOSC4, EXT1, F11R, F2R, F2RL1, F2RL2, FADD, FANCA, FBXL20, FBXL4, FBXO11, FBXW7, FCN1, FCN2, FEM1A, FES, FEZF1, FGB, FGF10, FGF12, FGF16, FGF18, FGF2, FGR, FKBP14, FLCN, FLNA, FLRT3, FMO1, FMR1, FOXH1, FOXK1, FOXN4, FOXP1, FOXS1, FRMPD2, FTSJ3, FUZ, FXYD7, FZD2, FZD5, GABBR2, GABRA2, GABRR1, GADD45A, GALNT3, GAMT, GARIN1B, GATAD2B, GBA2, GBP5, GCK, GDAP1, GDF5, GGTLC1, GHR, GHRHR, GINS4, GJA1, GJA5, GJB2, GK5, GLCE, GLI2, GLI3, GLUD1, GLYCTK, GNA11, GNA12, GNAI3, GNAL, GNB1, GNG3, GNPDA2, GOLPH3, GON7, GPR157, GPR176, GPR68, GPS1, GPX8, GREM1, GRIA1, GRIA4, GRIK3, GRIN1, GRM5, GRM6, GRSF1, GSK3B, GSTO1, GTF2F2, GZMB, H2AX, H2BC12, H2BC14, H2BC26, H3C1, H3C7, H4C12, HAS3, HAUS1, HAVCR1, HBB, HBD, HBEGF, HCN2, HCRT, HDAC1, HEPACAM2, HFE, HGS, HHEX, HK1, HK2, HLA-DPA1, HLA-DRB1, HLA-F, HLA-G, HMGB1, HOXA10, HOXA11, HOXC11, HOXD4, HSD17B10, HSPA1A, HSPA8, HSPB8, HSPE1, HTR2C, HTT, HYAL1, IFIH1, IFNA1, IFNA21, IFNG, IGF1, IGF2, IGF2BP2, IGLL1, IKZF4, IL12A, IL12B, IL17RD, IL1B, IL1RN, IL2, IL20, IL34, IL7, INHBB, INSC, INSR, INTS1, IRAK1, IRF3, IRGM, ISG15, IST1, ITGA2, ITGA4, ITGA6, ITGB1BP1, ITGB6, ITGB7, ITPK1, JAK2, JMY, KAT2B, KCNA3, KCNC2, KCNJ11, KCNJ2, KCNJ8, KCNK12, KCNK4, KCNMB3, KCNMB4, KCNN2, KCNN4, KDELR3, KDR, KEL, KIF3A, KLF4, KLRC3, KMT2D, KPNA2, KRT1, KRT84, KRTAP3-3, KRTAP5-4, LACRT, LAMP5, LAMTOR1, LARS1, LAT, LCK, LDLR, LGALS1, LGALS3, LGALS9, LHX1, LILRB5, LIMK1, LITAF, LMBR1L, LMTK2, LPAR1, LPGAT1, LRIG2, LRP1, LRP2, LRP3, LRP4, LRRC52, LRRC55, LSG1, LSM2, LSM6, LSM8, LTF, LTO1, LY6E, LYN, M6PR, MACO1, MAGEL2, MAGOHB, MAP4K2, MAPK12, MAPK14, MAPK4, MAPK7, MAPKAPK2, MAPT, MARCHF5, MARCHF8, MARK2, MAST2, MB21D2, MBOAT2, MBTPS2, MCTP1, MDM2, ME2, MED1, MED28, MED7, MEN1, MET, METAP1, METRNL, METTL14, MFN2, MGST2, MICAL2, MIDN, MIEN1, MITF, MKRN2, MLST8, MMP7, MMP9, MMUT, MNDA, MOS, MPC2, MPHOSPH8, MPLKIP, MPPE1, MPV17, MPV17L2, MRAS, MRPL14, MRPL48, MRPS27, MS4A1, MS4A7, MSX1, MT1H, MT2A, MTCL1, MTDH, MTHFD1, MTMR4, MTOR, MUC1, MVK, MX2, MYF6, MYG1, MYH9, MYL3, MYMK, MYO10, MYO18A, MZT1, NAA15, NAA16, NAA35, NABP1, NACC2, NANOS1, NAP1L1, NAV3, NAXE, NCAPG2, NCBP1, NCF1, NCS1, NDEL1, NDUFA12, NDUFA8, NDUFB9, NETO1, NEU1, NEUROG1, NEXMIF, NFIB, NGFR, NIBAN1, NIPAL1, NLGN1, NLRP2B, NLRP4, NMRK2, NNMT, NOCT, NOD2, NOL6, NONO, NOS1AP, NOS3, NPPC, NR0B1, NR1D1, NR1H4, NR2F2, NR3C1, NR4A2, NRCAM, NRXN2, NSMF, NT5C3B, NTN1, NUDT17, NUP153, NUP35, NUP42, NUP62CL, OBSCN, ODAD3, ODC1, OFD1, OGT, OLIG1, OLIG3, ONECUT1, OPN3, OPRK1, OR10X1, OR11A1, OR13C3, OR1G1, OR1Q1, OR2T1, OR4B1, OR6M1, OR7A5, OR8D2, OR8D4, OSBPL2, OTULIN, OVOL2, OXA1L, OXTR, P2RX4, P2RX5, P2RX7, PACSIN3, PAK1, PAK2, PAK3, PAQR5, PARK7, PARP1, PASD1, PBRM1, PBX1, PCDHA11, PCSK5, PDCD1LG2, PDE4D, PDK2, PECAM1, PEF1, PERP, PEX19, PFAS, PFKFB2, PFN2, PGC, PHAF1, PHYH, PID1, PIK3AP1, PIK3C3, PIK3CA, PIP4K2A, PKD2, PKM, PLA2G5, PLCG1, PLEC, PLEKHA1, PLEKHG5, PLOD3, PLPP3, PLXNA2, PLXNB1, PLXNB3, PMM1, PMM2, PNPLA2, PNPT1, POLA1, POLE4, POLL, POLR1A, POU2AF1, POU4F2, PPARA, PPIF, PPL, PPM1L, PPP1CA, PPP1R16B, PPP2R1A, PPP3CB, PPP3R1, PPP4C, PPP4R1, PRAF2, PRCC, PRKAG3, PRKCD, PRKCI, PRKCZ, PRKD2, PRKN, PRLH, PRLHR, PRLR, PROK2, PROS1, PRPS2, PRRX1, PSAP, PSG4, PSMA8, PSMB10, PSMB3, PSMC3, PSMD10, PTAFR, PTBP3, PTGES3, PTK6, PTPN3, PTPRB, PTPRC, PTPRM, PYCARD, RAB15, RAB23, RAB5A, RABL3, RAD9A, RAD9B, RADX, RAF1, RAG2, RAP1GDS1, RAPGEF1, RARA, RASA3, RASGRF2, RASSF2, RBM4, RBX1, RC3H2, RDH5, RET, RGS2, RHO, RHOH, RICTOR, RILPL2, RIPPLY2, RMI1, RND1, RNF175, RNF216, RNF217, RNF25, ROBO2, ROCK1, ROMO1, RPA3, RPL10L, RPL13A, RPL15, RPL7, RPS26, RPS6KA3, RPTOR, RPUSD2, RSL1D1, RTP1, SACM1L, SART3, SBF2, SCARA5, SCRIB, SEC31A, SEC31B, SEH1L, SELENON, SEMA3E, SEMA5A, SENP6, SERP2, SERPINA6, SERPINB12, SERPINC1, SERPINE3, SESTD1, SFPQ, SFRP2, SGCB, SGIP1, SH3PXD2B, SH3RF2, SHANK1, SHOX2, SIGIRR, SIGLEC16, SIGLEC6, SIN3A, SIRPA, SIT1, SIX1, SIX5, SKAP1, SLAMF1, SLC10A3, SLC10A4, SLC11A1, SLC12A3, SLC13A4, SLC15A1, SLC17A6, SLC1A1, SLC24A1, SLC24A2, SLC25A14, SLC26A6, SLC27A1, SLC28A3, SLC2A8, SLC39A12, SLC3A2, SLC44A3, SLC4A10, SLC52A1, SLC67A1, SLC6A6, SLC8A3, SLCO1B3, SLCO6A1, SLIT3, SLX1B, SMAD3, SMARCC1, SMARCD3, SMC1B, SMC5, SMCR8, SMOC1, SMURF1, SNCA, SND1, SNRPB2, SNRPD1, SNW1, SNX17, SNX3, SNX6, SOD1, SOX11, SOX17, SOX18, SPAG4, SPARC, SPATA22, SPDYE3, SPG11, SPG21, SRC, SRF, SRR, SSNA1, ST3GAL3, ST6GALNAC1, ST8SIA4, STAP1, STAU2, STIL, STK36, STMN1, STX3, STX4, STXBP4, SULT1A1, SYN1, SYNE2, SYT15, SYT9, SZT2, TAB2, TAF10, TAF1L, TAS2R40, TBATA, TBC1D3, TBC1D32, TBCD, TBX1, TBX2, TCP1, TEAD4, TENT4B, TENT5B, TERF1, TERT, TESK1, TEX14, TFDP1, TFDP2, TFPI, TFRC, TGFB1, TGFBR1, THBD, THNSL2, THOC1, THOC7, TICRR, TIFA, TIMM50, TIMM9, TJP1, TLE1, TLN2, TLR2, TLR3, TLR4, TLR7, TLX2, TMED9, TMEFF2, TMEM14A, TMEM165, TMEM192, TMEM38A, TMIE, TMSB15B, TNF, TNFSF18, TNNI3, TNNI3K, TOM1L2, TP53, TP53INP2, TPBG, TPCN1, TPD52L1, TPMT, TPP1, TPX2, TRABD2B, TRAPPC3, TRIM21, TRPC5, TRPV4, TSNARE1, TSPO, TSPYL2, TST, TTBK1, TTC28, TTC5, TTI1, TUBA3E, TUBA8, TUBB2A, TUBB4B, TUBB6, TWF1, TWIST1, TXN, UBB, UBE2D1, UBE2Q1, UBE3A, UBE3B, UBXN2A, UCP3, UGT3A1, UNC13D, UPP2, USP10, USP17L3, USP49, USP7, VAV1, VCP, VEGFA, VIM, VKORC1L1, VMA22, VRK2, VWA3A, WAC, WASF2, WDFY1, WDR36, WDTC1, WHRN, WIZ, WNK2, WNT10B, WNT2, WNT5A, WRAP73, WWOX, XCL1, XRCC6, YBX1, YPEL5, YTHDF3, YWHAB, YWHAE, ZBTB46, ZBTB7A, ZC3H12A, ZC3H13, ZCCHC4, ZCRB1, ZDHHC23, ZFP36L1, ZFP36L2, ZFYVE27, ZIC2, ZNF207, ZNF610, ZNF688, ZNRF2, ZP3, ZPR1

Column: mmc5.xlsx-h_all_v2022_1_Hs_symbols-Unnamed_181
Genes (1086): ABCA1, ABCC8, ABCD1, ABL1, ACER1, ACOX3, ACP3, ACTL6A, ADAM15, ADAM2, ADAM9, ADGRF5, ADH1B, ADIPOQ, ADORA1, AFF2, AGAP2, AGO1, AHI1, AHSG, AIM2, AIMP2, AKAP6, AKIRIN1, AKIRIN2, AKR1B1, AKT1, ALAS1, ALCAM, ALDH2, ALDH6A1, ALG14, ALOX5, ALPK2, ANAPC16, ANGPT1, ANK2, ANKRD13A, ANKS6, ANKZF1, ANO2, ANO5, ANXA1, ANXA2, ANXA3, AP1G1, APBA1, APBB1IP, APEX1, APOA4, APOA5, APOD, APP, APPL2, AQP10, ARC, ARF3, ARF6, ARFGAP3, ARHGAP6, ARHGEF11, ARHGEF25, ARHGEF40, ARID1A, ARL11, ARRDC1, ASAH1, ASIC1, ASIC3, ATAD1, ATF4, ATF5, ATG4B, ATM, ATOH1, ATP5IF1, ATP5ME, ATP6V1D, ATP6V1G3, ATP7A, ATRAID, AURKB, AVP, B3GALT4, B3GNT4, B3GNT6, B4GALT4, BABAM1, BANP, BARHL2, BBS2, BBS5, BCL2L11, BICD2, BIRC3, BLOC1S2, BMP2, BMP4, BMX, BNIP3, BOD1, BORCS7, BPGM, BPIFB1, BRAF, BRDT, BUB1, BUB1B, C4BPA, CABP2, CACNA1C, CACNA1S, CACNG4, CACNG7, CACYBP, CALM1, CALM3, CALR, CAMK4, CAPN1, CAPZB, CARD8, CARTPT, CASP2, CATSPER4, CBFA2T2, CBLL2, CCBE1, CCL13, CCL19, CCL21, CCL23, CCL3, CCL5, CCN2, CCND1, CCR3, CD14, CD19, CD276, CD3D, CD3G, CD55, CD80, CD8B, CDC20, CDK1, CDK5RAP2, CDKAL1, CDKN2AIP, CEACAM1, CELF1, CEP104, CEP41, CEP55, CEP63, CFAP43, CFAP65, CHD7, CHMP1A, CHMP2B, CHST2, CIRBP, CITED1, CLASP1, CLCN4, CLDN18, CLDN3, CLEC12B, CLEC7A, CLIC3, CLIC4, CLIC5, CLN3, CLOCK, CLTRN, CLU, CMPK2, CNGA4, CNKSR3, CNOT3, CNOT7, CNR1, COL11A2, COL7A1, CORT, COX4I2, COX6A1, COX8A, CPB2, CPNE7, CRADD, CREB1, CRKL, CRLF1, CRY1, CRYBA1, CTAGE15, CTNNA2, CTNNA3, CTR9, CTSL, CTSS, CTSW, CTTN, CUL7, CUX2, CWC22, CXCL12, CXCR5, CYB5A, CYBB, CYP1B1, CYP4A11, CYP7A1, CYSTM1, CYTH2, DAB2, DAB2IP, DAGLB, DAXX, DAZL, DBNL, DCDC1, DCLRE1C, DCT, DCUN1D4, DDB1, DDRGK1, DDX11, DDX17, DDX5, DECR1, DEFA1, DHFR, DISC1, DIXDC1, DKK1, DMAC2L, DMTN, DNAAF10, DNAI7, DNAJC19, DNAJC5, DNMBP, DNMT1, DOC2A, DOCK11, DOCK2, DOLK, DPCD, DPEP1, DPF1, DPYD, DPYSL2, DPYSL3, DRD3, DRG1, DUSP19, DUSP6, DVL1, DVL3, DYNC1LI1, DYNC1LI2, DYNC2LI1, E2F1, ECEL1, ECHDC2, EDN1, EDN2, EDN3, EEA1, EEF2K, EFHB, EGFR, EGR2, EGR3, EI24, EIF2AK4, EIF2S1, ELAVL1, ELP5, EML6, EN1, ENDOG, ENG, ENPEP, ENPP3, EPB41L2, EPHA5, EPHA6, EPHB6, ERBB2, ERBB4, ERI3, ESRRG, EVPL, EXD2, EXOC2, EXOC3L1, EXOSC4, EXTL3, EZH1, EZH2, F10, FAM149B1, FANCC, FAS, FASTKD4, FBF1, FBXO4, FCHSD1, FCN2, FDPS, FEN1, FER, FFAR2, FGF13, FGF19, FGF21, FGF3, FGF4, FGFBP3, FGFR2, FHIT, FHL1, FIGNL1, FITM2, FKBP1B, FLCN, FLI1, FLNA, FLRT2, FLRT3, FLT1, FOXE3, FOXK1, FOXO1, FOXO3, FPR1, FTSJ3, FUNDC2, FYN, FZD1, G6PD, GABRA3, GABRR2, GAL, GALK1, GALNT1, GALT, GAMT, GAP43, GARIN1B, GARS1, GATA2, GATA3, GBA2, GBA3, GBP1, GBX2, GDF7, GDNF, GEN1, GH1, GHRL, GHSR, GIMAP7, GJA5, GJB3, GJC2, GLI3, GLT8D1, GLUL, GM2A, GNA12, GNAI2, GNAL, GNAO1, GNB2, GOLGA2, GOLGA7, GOLPH3, GORASP1, GPAT4, GPKOW, GPLD1, GPR4, GPR65, GPR68, GPR84, GPS2, GPX2, GRAP2, GRB7, GRHL2, GRID2, GRIK4, GRIN2A, GRK2, GRM5, GRN, GRP, GSDME, GSK3A, GSK3B, GSN, GSS, GSTO1, GTF2F1, GTPBP3, H1-1, H1-7, H2AC4, H2AC7, H2BC11, H2BC5, H2BC7, H4C3, H4C6, H4C9, HADHA, HAVCR2, HBA1, HBB, HCK, HDAC1, HDAC10, HDAC2, HDGFL3, HDLBP, HDX, HEMK2, HES1, HES5, HEXIM2, HFE, HK3, HLA-DPB1, HLA-G, HLCS, HMGCR, HMOX1, HNF1B, HNRNPUL1, HOOK3, HOPX, HOXA11, HOXB9, HOXC13, HOXD8, HRK, HSD11B2, HSPA1B, HSPB1, HTR1B, HTR2A, HUS1B, HYAL3, HYLS1, IAPP, ID2, ID4, IDE, IFNA1, IFNG, IFT122, IFT54, IGFBP2, IKBKB, IL12B, IL13, IL17A, IL1B, IL1RN, IL23A, IL27RA, IL2RA, IL2RB, IL31RA, IL33, IL6, IL7R, ING2, INS, INTS3, INVS, IQGAP1, IRF5, IRF7, IST1, ITGA2, ITGA3, ITGA5, ITGB1, ITGB1BP1, ITGB3, ITGB8, ITPKA, JAM2, JAM3, JDP2, JUN, JUP, KANK1, KCNA4, KCNA5, KCNAB1, KCNC3, KCNJ12, KCNJ3, KCNJ9, KCNN3, KCNQ1, KDM1B, KDM4A, KEL, KHDC3L, KIF19, KIFC3, KITLG, KLF5, KLHDC10, KLHL3, KLHL31, KLK1, KLRD1, KNTC1, KPNA3, KPNA6, KRT85, KRTAP3-2, L1CAM, LAMP2, LAMTOR2, LCAT, LEMD2, LEP, LEPR, LGALS2, LGALS9, LIM2, LIMK2, LIMS1, LIPG, LMTK2, LONP2, LPA, LPAR1, LPAR5, LRFN3, LRP4, LRR1, LRRC4B, LRRTM1, LSP1, LTBP1, LTF, LTK, LXN, LYAR, LYN, MAG, MAJIN, MAN2A1, MAP1B, MAP2K4, MAP3K14, MAP3K20, MAPK1, MAPK14, MAPK15, MAPK8IP1, MAPK8IP3, MARCHF7, MAVS, MBD3, MBOAT4, MC4R, MCM3AP, MCOLN1, MDK, MECP2, MEF2A, MEF2C, MEF2D, MEFV, MET, METTL24, METTL5, MGAT5, MICALL2, MIS12, MKKS, MLLT1, MMP8, MNS1, MOCS3, MOXD1, MPC1, MPL, MPP7, MR1, MRPL58, MRPS23, MRPS26, MSL2, MSTN, MSX1, MSX2, MT1M, MT3, MTA1, MTA3, MTCL2, MTFR1L, MTHFR, MTMR2, MTUS2, MUSTN1, MYBPC1, MYL4, MYO16, MYO9A, MYOM2, NAA40, NAIP, NBL1, NCAM1, NCOA7, NDFIP1, NDRG2, NDST2, NDUFA9, NDUFAF4, NDUFB10, NEDD4, NEK10, NELL2, NF1, NFKB1, NHERF1, NHLH2, NKX3-1, NLRP12, NMD3, NODAL, NOP10, NOP2, NPHP3, NPM1, NPR1, NPY1R, NR1D1, NR1H2, NR2E1, NRIP1, NRP1, NSMCE1, NSUN2, NTRK1, NTRK2, NTSR1, NUBP1, NUDT8, NUFIP1, NUP214, NUP54, NUP62, NUPR1, NYNRIN, OC90, OCRL, OPHN1, OPRD1, OPRM1, OR10H3, OR10Z1, OR13C4, OR1K1, OR2J2, OR52D1, OR56A4, OR6X1, OR7C1, OR8B4, ORC1, OSR1, OTUD5, OXTR, P2RX5, P2RX7, PAF1, PALM, PANK4, PARP1, PARP10, PARVG, PCBP4, PCDHA10, PCDHB5, PCSK2, PDE12, PDE3A, PDIA3, PDSS2, PDZK1, PER1, PER2, PFDN5, PGAM5, PGK1, PHC2, PHF24, PHGDH, PHKG2, PHLDA1, PIGY, PIK3C2A, PIK3CA, PIK3CB, PIK3CG, PIK3R2, PIK3R6, PIKFYVE, PINK1, PIP4K2C, PITPNM2, PJVK, PKLR, PKN1, PKP1, PKP3, PLA2G3, PLA2G6, PLAUR, PLCB3, PLCB4, PLCG2, PLCH2, PLEKHA8, PLEKHM1, PLIN5, PLK3, PLN, PLP1, PLXNB1, PLXNB3, PM20D2, PMAIP1, PMM2, PMP2, POLD1, POLM, POLR1A, POU1F1, POU3F4, PPARA, PPARD, PPFIA3, PPIA, PPP1R15A, PPP1R3A, PPP1R3E, PPP1R9B, PPP2CA, PPP2R5B, PPP3CC, PPP4R3B, PPP6C, PRDX3, PRIMA1, PRKACB, PRKACG, PRKCE, PRKCZ, PRKDC, PRKN, PRKX, PRMT2, PRODH, PRPF18, PRPSAP1, PRRT1, PRSS1, PSAP, PSMA8, PSMB10, PSMB7, PSMC3IP, PSMC4, PSMD12, PSRC1, PTGS2, PTK2B, PTPN1, PTPN2, PTPN4, PTPRC, PTPRH, PTPRN, RAB14, RAB30, RAB6A, RAC1, RAC3, RAD17, RAD21, RAD54L2, RAF1, RALA, RAPSN, RASA1, RASA2, RBM15B, RBM44, RBP4, RBPJ, RC3H2, RDH12, REG3A, REG3G, RELA, RELB, REN, REST, RFTN1, RFX3, RGS3, RHBDD2, RHOBTB3, RHOC, RILP, RIMBP3, RIPK4, RNASE1, RNF111, RNF180, RNMT, ROCK1, RPGRIP1, RPL10A, RPL27, RPL37A, RPL7A, RPS3, RPS6, RPS6KA2, RPS6KA6, RPTOR, RPUSD3, RRN3, RSPH4A, RXFP1, RXRA, SAR1B, SASH1, SATB1, SCAP, SCG2, SCGB1A1, SCLY, SCNN1B, SELE, SELENOI, SERPINB1, SERPINH1, SESN2, SET, SETD9, SETX, SFPQ, SFRP1, SFRP5, SGCD, SGK1, SH3BP1, SHANK1, SHC2, SHCBP1L, SHH, SHISA8, SHMT1, SIK1, SIN3A, SINHCAF, SIPA1L1, SIRPA, SIRT4, SIX1, SIX4, SKI, SLC12A4, SLC12A9, SLC15A2, SLC17A8, SLC1A7, SLC22A13, SLC22A14, SLC22A16, SLC22A2, SLC22A24, SLC22A6, SLC30A8, SLC34A3, SLC39A6, SLC41A1, SLC44A3, SLC44A4, SLC4A1, SLC52A3, SLC5A11, SLC6A4, SLC6A9, SLC8A1, SLC9A1, SLC9A4, SMARCB1, SMARCE1, SMOC2, SNAP91, SNCA, SNRPD2, SNX10, SNX5, SOX18, SOX3, SPART, SPATA18, SPATA22, SPC24, SPDL1, SPDYA, SPDYE2, SPG11, SPI1, SPIN4, SPMIP4, SPP1, SPRR1A, SRF, SRGAP2C, SRSF10, ST6GALNAC3, ST8SIA1, STARD13, STAT6, STBD1, STC1, STK26, STK3, STK39, STX17, STX4, SULT1A4, SUSD2, SYF2, SYN2, SYNC, SYT6, SYTL2, TACR2, TACSTD2, TAF11, TAPT1, TAS2R41, TBC1D10A, TBC1D10B, TBC1D20, TBXAS1, TCF7L2, TEAD3, TEK, TELO2, TENM2, TESC, TET1, TET3, TEX264, TFAP2B, TGFA, TGFB2, TGFB3, THBD, THRA, THY1, TIMM8B, TLR2, TMEFF2, TMOD1, TNF, TNFAIP3, TNFRSF14, TNFRSF1B, TNFRSF21, TNFSF4, TNNT1, TNNT2, TOMM70, TP53, TPCN2, TPD52L1, TPRN, TRAF6, TRAPPC12, TRAPPC8, TREM1, TRIM37, TRIM44, TRPC6, TRPM8, TRPV6, TSC22D3, TSPAN15, TSPO, TTC1, TTI2, TTLL8, TUBB, TUBB2A, TULP3, TXN, TXNDC12, TYR, UBA52, UBE2D2, UBQLN2, UBR5, UCHL1, UCN2, UNC119, USB1, USP17L5, USP8, UTP6, UTRN, VAMP8, VAPA, VDAC3, VKORC1, VPS13D, VPS35, VPS4A, VSIR, VSTM1, VWA3B, WAS, WASF1, WBP11, WDPCP, WDR1, WDR48, WDR77, WDR82, WFDC10A, WIPI1, WNT3, WNT3A, WNT4, WNT5A, WNT7A, WRAP53, XCL1, XCL2, XIAP, XPNPEP1, XPO1, XRCC4, XRN2, XXYLT1, YARS2, YWHAG, ZAP70, ZBTB40, ZDHHC11B, ZFHX2, ZFYVE16, ZIC1, ZNF365, ZNF420, ZNF560, ZNF572, ZNF600, ZNF683, ZNF830, ZWINT

Column: mmc5.xlsx-h_all_v2022_1_Hs_symbols-Unnamed_182
Genes (1063): AAAS, AAK1, ABCB1, ABCB4, ABCB7, ABCD2, ABCD3, ABL1, ABRAXAS2, ACACA, ACACB, ACLY, ACOXL, ACSL6, ACTB, ACTL6B, ACTN3, ACTN4, ADAM20, ADAMTS4, ADCY7, ADH6, ADIPOQ, ADM, ADORA1, ADORA2A, ADRB1, AGO1, AGO3, AGO4, AGRP, AGTR1, AHDC1, AHR, AJM1, AK2, AKAP4, AKT2, ALCAM, ALDH1A1, ALDH3A1, ALG1, ALG2, ALOX15, ALPK2, AMIGO1, AMOT, AMY1B, ANK3, ANKRD1, ANXA2, ANXA3, ANXA4, ANXA5, ANXA6, AP1AR, AP1S1, AP3B2, APAF1, APBA2, APBB2, APC, APEX1, APH1A, APP, AQP1, AQP4, ARF1, ARF4, ARFGAP1, ARG1, ARHGAP21, ARHGAP35, ARHGAP9, ARHGDIA, ARHGEF5, ARHGEF7, ARID1A, ARID1B, ARID2, ARL11, ARL13B, ARL8B, ARSL, ASB3, ASPM, ASPN, ASPNAT, ASS1, ATF2, ATF6, ATG5, ATM, ATP1B2, ATP2A1, ATP5F1C, ATP5PF, ATP6V0A2, ATP6V1E2, ATR, ATXN7, AVPR1B, B3GNT7, B4GALT3, BAIAP2L1, BBS4, BCL2, BEND3, BGLAP, BHLHA15, BIN1, BMP2, BMP4, BMP7, BNIP3, BRCA1, BRK1, BRMS1, BST1, BTK, BUB1B, BUD31, C1QA, C1QTNF12, C1RL, C4BPB, CABS1, CACNA2D1, CACNB1, CACUL1, CACYBP, CAD, CALHM1, CALM3, CALR, CAMK2A, CAMK2B, CAPN13, CARD11, CARD9, CARTPT, CASP3, CASP5, CAV3, CBFA2T2, CBFA2T3, CBLN2, CBY1, CCDC39, CCDC71L, CCL14, CCL21, CCL24, CCL4, CCL5, CCN1, CCR4, CD14, CD180, CD1A, CD36, CD3G, CD4, CD86, CDC20, CDC25A, CDC25C, CDC37, CDC37L1, CDC42EP5, CDC6, CDK1, CDK14, CDK5R1, CDKAL1, CDKL5, CDYL2, CEACAM1, CECR2, CELF3, CEMIP, CENPA, CENPN, CENPQ, CERCAM, CFAP276, CFLAR, CGNL1, CHAMP1, CHD7, CHMP2A, CHTF8, CIBAR1, CIBAR2, CIRSR, CLASP1, CLCN5, CLDN4, CLDN5, CLDN7, CLEC6A, CLEC7A, CLIP1, CLN3, CLN5, CLU, CMPK2, CNIH3, CNOT4, CNR2, CNTNAP2, COBL, COCH, COL11A1, COL27A1, COPG1, COQ8B, COQ9, COX20, COX4I1, COX6A2, CPN1, CR1, CRABP1, CREB3L1, CREBBP, CRKL, CRTC1, CRY2, CRYBG3, CSDC2, CSF3R, CST11, CTNNB1, CTSH, CTSZ, CX3CL1, CXCL10, CXCL6, CXCL9, CYFIP1, CYLD, CYP1B1, CYP4B1, CYP4F2, CYTH1, DAG1, DAW1, DAZ4, DBNL, DBT, DCLRE1C, DCST1, DCSTAMP, DDIT3, DDIT4, DDX49, DDX5, DEFA3, DFFA, DGKD, DGKQ, DIABLO, DIP2A, DIPK2A, DIXDC1, DKK2, DMRTA2, DNAJC7, DNER, DNMT3B, DOCK7, DOK7, DPH3, DPM3, DPYS, DPYSL3, DRC9, DRD2, DSCC1, DTNBP1, DUSP1, DVL2, DYNAP, DYNC1H1, DYNLT2B, DYNLT5, E2F1, ECE1, ECHS1, EDN1, EDN2, EDNRA, EEF1A1, EFHC2, EFNA5, EFNB1, EFR3B, EIF2A, EIF5AL1, ELAVL4, ELSPBP1, EMB, EMP2, ENG, ENO1, ENO2, EOMES, EP300, EP400, EPB42, EPHA7, EPN1, EPPIN, ERCC6L2, EREG, ETS1, EXO5, EXOSC7, EZH2, EZR, F11R, F2, F2R, F7, F8A2, FAAH2, FABP4, FANCE, FASLG, FAT1, FBXL17, FBXL20, FBXO11, FBXO21, FBXO7, FER, FES, FGF10, FGF13, FGF14, FGF4, FGG, FKBP4, FLACC1, FLRT1, FLRT2, FLT3, FNBP1L, FOS, FOXD1, FOXG1, FOXR2, FPR2, FRMPD2, FUBP3, FURIN, FUT7, FXN, FZD5, GABRA4, GAD2, GADD45A, GADD45B, GALNT2, GAP43, GAS6, GATA1, GATA4, GATA6, GCLC, GDAP1, GDF7, GDI1, GEM, GGN, GHR, GIP, GJB4, GJB5, GKAP1, GMFG, GNAI2, GNAO1, GNAQ, GNAT1, GNB3, GNGT2, GNPAT, GOLPH3L, GORASP2, GPC2, GPI, GPR27, GPR3, GPS2, GPX1, GPX3, GRAMD4, GRB2, GREB1L, GREM1, GRIK2, GRIK5, GRIN2B, GRN, GSK3A, GSK3B, GSPT1, GSR, GSTO1, GXYLT2, H2AC14, H2AC25, H2BC10, H2BC26, H2BC6, H3C12, H3C14, H4C13, HADHB, HAUS5, HCRTR2, HELLS, HEMK2, HES3, HEXA, HFE, HINFP, HLA-DQA1, HLA-DRB5, HMGCL, HOXA13, HOXC9, HOXD3, HOXD9, HPX, HSD11B2, HSF1, HSPA5, HSPA8, HSPB1, HSPB7, HSPD1, HTR2A, HTT, ICAM1, ID3, IDH1, IDO2, IFI6, IFNA17, IFNGR1, IFT88, IGF1, IKBKG, IL15, IL1A, IL1B, IL1R1, IL2, IL4, IL6, IL9, ILK, INO80E, INPP5K, INSIG1, INTS1, IQSEC3, IRF4, IRF7, ITCH, ITGA2, ITGA5, ITGAM, ITGB1, ITGB3, ITPKB, ITPR1, JAG1, JAK1, JAK2, JAK3, JAKMIP1, JMJD8, JOSD1, JSRP1, JUP, KANK2, KAT2A, KBTBD6, KCNA5, KCNB1, KCNC4, KCNE2, KCNJ10, KCNJ12, KCNJ4, KCNMA1, KCNN4, KCTD11, KDM1B, KDM4A, KHK, KIAA0319, KIF18A, KIF18B, KIF24, KIF3B, KITLG, KLF4, KLK2, KLRK1, KNG1, KPNA4, KRT17, KRT40, KRT86, KRTAP1-3, KRTAP3-1, LAMA5, LAPTM5, LBR, LCMT1, LDLR, LDOC1, LEP, LGALS1, LGSN, LHCGR, LIMA1, LIMK2, LIN7B, LIPH, LLGL2, LMO7, LPIN1, LPL, LRFN5, LRP1, LRP5, LRP6, LRWD1, LTBP2, LUC7L3, LY96, LYN, MALSU1, MAN2A1, MAP1LC3A, MAP2K6, MAP3K12, MAP3K5, MAPK14, MAPK3, MAPK8, MAPKAPK2, MAPT, MARCKS, MAS1, MASTL, MAVS, MCEMP1, MCTP1, MDC1, MED12, MEN1, MESP1, METTL3, MFHAS1, MIER1, MIS18A, MKS1, MLH1, MLLT6, MLST8, MMP9, MNS1, MOB3A, MOGAT3, MR1, MRPL22, MRPL46, MRPS24, MRPS33, MS4A1, MSN, MST1, MSX2, MT1X, MT3, MTMR9, MTNR1B, MTOR, MTR, MUCL1, MYC, MYH14, MYL5, MYLK, MYLK2, MYLK3, MYO18A, MYOZ1, NAA60, NACC2, NAF1, NAGS, NALF2, NANOS3, NAPEPLD, NCAPG2, NCF4, NCOA5, NCOR1, NDC1, NDFIP1, NDRG2, NDUFA10, NDUFA11, NDUFC1, NECTIN3, NEDD9, NEFL, NEIL1, NEURL1, NEUROD4, NHERF1, NLGN1, NLGN3, NLRC3, NLRP13, NMBR, NME2, NMI, NONO, NOTCH1, NOX5, NPC1, NPLOC4, NPM1, NPNT, NPR2, NPY5R, NR0B1, NR1D1, NR1H2, NR1H4, NR2F2, NR4A2, NRP1, NTN1, NUBP1, NUFIP2, NUP42, NUSAP1, OBSCN, OCRL, OGFR, OPN4, OR10G3, OR13F1, OR2H1, OR4K2, OR51E2, OR52H1, OR56A1, OR5F1, OR6K6, OR8G5, OR9G4, ORM2, OSBPL3, OSTN, OXGR1, OXTR, P2RX1, P2RX7, P2RY1, P2RY10, P3H1, P4HA3, P4HB, PABPC1, PAFAH1B1, PAN3, PARP1, PARP10, PATL2, PAX5, PAX6, PCDHA8, PCGF2, PDPK1, PDS5B, PENK, PEX5, PFKL, PFN1, PGAP2, PGLYRP1, PGLYRP4, PHB2, PHF10, PHF12, PIAS2, PICK1, PIK3C3, PIK3CA, PIK3CB, PIK3CD, PINK1, PINX1, PIP5K1A, PKD1, PKM, PKP2, PLA2G2A, PLA2G4C, PLA2G6, PLD1, PLD6, PLEKHO1, PLIN5, PLS1, PLXNB3, PLXND1, PML, PMPCA, PMPCB, PNKD, PNLDC1, PNPLA8, POFUT3, POLH, POLR1D, POMC, POP4, POU4F1, POU4F2, POU4F3, PPARA, PPARG, PPBP, PPIB, PPM1E, PPM1F, PPP1CB, PPP1R10, PPP1R15A, PPP1R3B, PPP1R3C, PPP2R3C, PPP2R5C, PRDX5, PRKAA2, PRKACA, PRKCA, PRKCE, PRKG2, PRKN, PRMT5, PROX1, PRPSAP2, PRRT1, PRSS12, PRSS27, PRXL2C, PSMA2, PSMB6, PSMC3IP, PSMD1, PSMD10, PSMF1, PTDSS1, PTH, PTK7, PTPN2, PTPN6, PTPRD, PTPRF, PTPRJ, RAB11A, RAB13, RAB23, RAB29, RAB3C, RAB4B, RAD51, RADIL, RAET1G, RALA, RANBP2, RAPGEF1, RASA1, RASGRF1, RB1CC1, RBFOX1, RBM24, RBP4, REST, RETN, RFK, RFWD3, RGN, RGS17, RGS4, RHOA, RHOBTB3, RIMS2, RIN2, RIPK1, RMDN1, RNASE2, RNF111, RNF168, RNF8, ROBO2, RORB, RORC, RPA3, RPH3A, RPL11, RPL12, RPL14, RPL30, RPL35, RPLP0, RPP14, RPS19, RPS3, RPS4X, RPS6KA2, RPS6KB1, RPUSD4, RRAGC, RSPO2, RTF1, RUVBL1, RWDD1, RYR1, RYR2, SAMHD1, SAP30, SAPCD2, SAR1B, SAV1, SAXO4, SCG5, SELP, SEMA3E, SEMA5A, SEPTIN2, SEPTIN7, SERPINB13, SERPINB7, SERPINF2, SESN2, SF3B3, SFR1, SGCG, SGPP2, SGSM1, SH2D1B, SHH, SHISA3, SHISA7, SHLD2, SHMT2, SIAH1, SIGLEC12, SIPA1L1, SIRT1, SIRT2, SIX3, SIX5, SKIC8, SLC13A1, SLC13A3, SLC13A5, SLC16A1, SLC17A7, SLC1A1, SLC24A3, SLC2A4, SLC34A1, SLC38A2, SLC38A9, SLC39A8, SLC44A5, SLC4A10, SLC4A2, SLC5A5, SLC6A11, SLC7A11, SLC7A5, SLC9B1, SLCO1C1, SLFN11, SLIT1, SLIT2, SLITRK6, SMAD3, SMARCA4, SMARCE1, SMC5, SMPD3, SMTNL1, SMURF2, SNCA, SNRPD3, SNU13, SNX12, SNX6, SNX9, SOCS6, SOD1, SOHLH2, SPDYE21, SPEF2, SPHK1, SPI1, SPN, SPPL2A, SPRED1, SPRR1B, SPTBN4, SRC, SS18, SSH2, STAP1, STAT5B, STIL, STK11, STK39, STMN1, STMND1, STOM, STON2, STRBP, STX4, SUN1, SYK, SYN3, SYNDIG1, SYP, SYT11, SYT9, TACO1, TACR1, TAF12, TAF1L, TAFA3, TAFA4, TAFAZZIN, TAOK1, TAPT1, TAS2R43, TAT, TBPL1, TBX1, TENM2, TESK1, TFG, TGFA, TGFB3, TGFBR1, TGFBR2, THBS1, THEMIS, THOC1, THOC7, THSD7A, THUMPD3, TIFA, TIMM21, TJP1, TJP3, TMEM109, TMEM50B, TMSB4X, TNC, TNFAIP3, TNFRSF11A, TNFSF10, TNFSF4, TNNT2, TNP1, TNR, TOP2A, TOR1B, TPM1, TRA2A, TRAF2, TREM2, TRIM15, TRIM3, TRIM32, TRIM36, TRIM40, TRIM64, TRIM68, TRPA1, TRPM1, TSEN34, TSKU, TSPY2, TTBK1, TTC17, TTLL11, TUBA3C, TUBA4B, TUBA8, TUBB, TUBB2B, TUBB8, TUBG2, TWSG1, TYMS, TYROBP, UBASH3B, UBE2D3, UBE2E2, UBE2Z, UBQLN1, UBR3, UCHL5, UGT2B15, UNC5A, UPF1, USH2A, USP17L12, USP51, USP9X, UTS2R, UVRAG, VAMP2, VASP, VGLL4, VPS37C, VPS4A, VPS54, VWA5A, WASHC3, WASL, WDR82, WDR91, WNK4, WNT1, WNT16, WNT5A, XCL2, XDH, XIAP, XPR1, XRCC6, ZBTB46, ZIC1, ZNF320, ZNF565, ZNF786, ZNF827
